Paper: PMC8488356
Source: Rummagene, which extracts columns of genes from supplementary tables. Genes are given as human symbols even where the study used another organism, and not in the table's order.

Column: DataSheet_1.docx-0-Antigen
Caption: were expanded as previously described (23). Antibodies utilized for flow cytometry are summarized in **Supplementary Table 1**  Click here for additional data file
Genes (11): CTLA4 CD4 TFRC IKZF2 IL7R CD69 CD8A PTPRC FOXP3 EGFR ICOS
